Source: Rummagene, which extracts columns of genes from supplementary tables. Genes are given as human symbols even where the study used another organism, and not in the table's order.

Genes (19): BEX4 CAPN9 DGCR8 DYNLRB1 G6PC2 HNRNPH3 IER5L MAGED2 MUC4 NCKAP5 NKX1-1 NPAS4 PBLD PCIF1 RBPJ SNRNP27 UNC5A WWC1 ZNF675
Column: bbi-7-2013-357.nxml--GENE_SYMBOL
Caption: top 20 genes based on FE are listed in Table 1 for ESC and **Table 2**  Top 20 Most Enriched ChIP-Seq-based NRSF target genes in human ESC-derived neuronsMAGED2DGCR8HNRNPH3PBLDNKX1-1NPAS4UNC5AZNF675WWC1BEX4RBPJDYNLRB1CAPN9IER5LSNRNP27LOC100996467G6PC2MUC4NCKAP5PCIF1

Genes (402): ABLIM2 ABLIM3 ACACB ACTA1 ACTL8 ADAMTS20 ADGRA1 ADGRB1 ALK ALKAL1 ANGPTL7 ANKHD1 AOX1 AP3B2 AP3D1 APBB1 ASIC3 ASTN2 ATP6V0A1 ATP6V1B2 ATXN10 AUH BATF2 BBC3 BDNF BLTP3A BRSK2 BSX BTBD9 CA10 CACNA1A CACNA1B CACNA1H CACNA2D2 CACNA2D4 CACNG2 CALB1 CAMK2N2 CAMK4 CAMKV CAMSAP3 CC2D2A CCDC159 CCDC60 CCL11 CD300E CDH16 CDH23 CDK5R2 CEACAM20 CEACAM21 CEACAM3 CEACAM4 CEACAM5 CELF4 CELF5 CELF6 CELSR3 CENPB CEP15 CFAP74 CHIT1 CHKA CHPF CHRNA4 CHRNB2 CHST8 CLEC10A CLIP4 CLTCL1 CLVS2 CMA1 CNNM3 CNTN4 CNTNAP2 CNTNAP5 COL1A2 COL22A1 COL5A3 COL9A1 COP1 CPLX2 CREB3L3 CRH CUX2 CYP11B1 CYP11B2 CYP4F12 CYP4F22 CYP4F3 CYP4F8 DAO DAPK3 DAXX DDC DDX18 DIABLO DISP3 DNAH5 DNAJA3 DNAJC12 DNER DOCK2 DPP6 DPYSL4 DYNLL2 EAF1 ECSIT ELAPOR2 ELAVL3 EP300 EPHA10 EPHA8 ERICH6B ESR1 EXOC3L1 EYA2 FAM184A FAM222A FAM78B FAXC FBXL16 FCGBP FGF14 FHDC1 FNDC1 FRMPD4 FSHB FSTL4 FUS FYN GABARAPL2 GAD2 GBF1 GJA10 GJD2 GLRA1 GLRA2 GLRA3 GNAO1 GPR26 GPR6 GPRIN1 GPS2 GRB2 GRIK3 GRIN2A GRIN2C GRIN3A GRM1 GRM8 GSDME GSG1L GUCY1A2 HABP2 HCN1 HCRTR2 HES1 HES3 HHATL HMCN1 HMGN2 HNF4A HRH3 HS3ST2 HTR1A HTR6 HTT ICA1 IGLON5 IL31RA INSM2 IPO13 ITGA9 JPH3 KCNB1 KCNC1 KCNH4 KCNH6 KCNH7 KCNIP2 KCNK12 KIAA0930 KIRREL3 KLF9 KLHL29 KRT10 L1CAM LHFPL5 LIPC LMAN1L LMF1 LMX1A LRGUK LRIT2 LRP11 LRRC20 MAD2L1BP MADD MAPK11 MAPK7 MAPK8IP1 MARCHF11 MARCHF9 MARK2 MC3R MEIS3 MGAT3 MPPED1 MROH7 MUC17 MYH11 MYH14 MYO1A MYOC MYT1 NALF2 NCF4 NETO1 NEUROD1 NEUROD2 NEUROD4 NGDN NIBAN3 NLRP14 NLRP5 NMNAT2 NMS NOS2 NPAS4 NPDC1 NPHS1 NPTX1 NPTXR NR1H4 NR2E1 NR3C2 NR4A1 NRXN3 NTRK3 NTSR2 NWD1 OGDHL OLFM1 ONECUT1 ONECUT2 OR1E1 OR1E2 OR1I1 OR2Z1 OR4D2 ORC4 OSMR OTOA PAK5 PAM PAX7 PCDH1 PCDH8 PCSK1 PDE4C PDYN PEX5L PHACTR3 PHF12 PHF14 PHKA2 PHYHIPL PLA2G4C PLAAT3 PLBD2 PLCH2 PLPPR2 PNPLA6 POLN POU2F2 POU4F2 PPM1E PPP1R16B PPP2R2B PRDM11 PREX2 PRLH PRLHR PROM2 PRSS22 PRSS27 PRUNE2 PSD2 PSMB7 PSMF1 PTCH1 PTPRH PTPRN PTPRR PTPRT QTRT1 RANBP3 RBFOX3 RBM24 RBM45 RELL2 RELN RESP18 REST RGL4 RGN RHBDL3 RIC3 RIMBP2 RSU1 RTN2 RWDD1 RXFP3 SASH3 SAXO5 SBK1 SCEL SCG2 SCG3 SCGB1D4 SCGN SCN10A SCN3B SCRT2 SEC11C SEC14L3 SELP SEMA5B SEZ6L SEZ6L2 SH3GL2 SHANK2 SHC3 SHFL SIGLEC10 SIGLEC5 SLC17A6 SLC24A2 SLC35F1 SLC5A11 SLC6A3 SLC8A3 SLCO2B1 SMO SND1 SNTG1 SORBS1 SP140 SPIRE2 SPTBN4 SST ST6GALNAC5 ST8SIA3 STK32C STK33 STMN2 STXBP5L SYN1 SYNDIG1 SYNJ1 SYP SYPL2 SYT14 SYT5 SYT6 TAP1 TAS1R3 TBCEL TEKTL1 TFAP2D TLL1 TMEM121B TMEM132C TMEM181 TMIE TNXB TPH2 TREM2 TRIM44 TRIM67 TRIM9 TRIQK TRMT5 TRMT61A TRPC7 TTC9B UBASH3A UCMA UCN UNC13A VAT1L VIP VWA5B1 VWA5B2 WDR25 XYLB YIF1A ZDHHC22 ZNF326 ZNF579 ZZEF1
Column: Suppl_Table4_13279.xls-SuppleTable4-Unnamed_1
Caption: overlapped with NRSF target genes of human ESC, supporting the validity of our analysis (**Supplementary Table 4**)

Genes (2127): A2ML1 ABCA10 ABCA12 ABCA2 ABCB6 ABCB9 ABCC3 ABCC9 ABCG1 ABCG4 ABHD14B ABHD5 ABI3BP ABLIM1 ABLIM2 ABLIM3 ACACB ACAD8 ACAN ACAP2 ACD ACE ACKR1 ACMSD ACOD1 ACOX2 ACSL1 ACSL3 ACSM2A ACSM2B ACSM5 ACTA1 ACTL6B ACTL8 ACTR5 ACVR1C ACYP1 ADAM10 ADAM12 ADAM23 ADAM7 ADAMTS10 ADAMTS14 ADAMTS16 ADAMTS18 ADAMTS20 ADAP1 ADARB1 ADARB2 ADCY1 ADCY7 ADCY9 ADCYAP1R1 ADGRA1 ADGRA2 ADGRB1 ADGRF5 ADGRG3 ADGRG4 ADGRV1 ADIPOR2 ADO ADORA1 ADORA3 ADPRS AFDN AFF2 AGAP2 AGBL4 AGMO AGPAT3 AGPAT4 AGT AIG1 AIM2 AKAIN1 AKAP1 AKAP12 ALB ALDH3B1 ALG6 ALK ALKAL1 ALOX5 ALOX5AP ALX4 AMDHD2 AMOTL2 AMPH ANAPC4 ANGPTL7 ANK2 ANKFN1 ANKHD1 ANKMY1 ANKRD20A1 ANKRD22 ANKRD29 ANKRD37 ANKRD46 ANKS3 ANKUB1 ANO10 ANO4 ANO8 ANP32E ANXA3 ANXA5 AOX1 AP1S2 AP2A2 AP3B2 AP3D1 AP3M2 APBB1 APBB1IP APLN APOL5 AQP4 AQP8 AREL1 ARHGAP22 ARHGAP24 ARHGAP26 ARHGAP28 ARHGAP32 ARHGAP39 ARHGAP44 ARHGEF12 ARID2 ARIH1 ARK2C ARNT2 ARPC3 ARR3 ARRB1 ARSB ARSG ART4 ARVCF ASB17 ASB7 ASCL1 ASCL4 ASIC1 ASIC3 ASPHD1 ASPSCR1 ASTN2 ATAD3A ATAD3B ATG9A ATL1 ATP10B ATP13A5 ATP1B2 ATP4A ATP6V0A1 ATP6V0D1 ATP6V1B1 ATP6V1B2 ATP8A1 ATP8A2 ATP8B4 ATPSCKMT ATXN10 ATXN7L1 AUH AUTS2 AVPR1B AZIN1 B3GALT1 B3GAT1 B3GNT5 B9D1 BACE2 BAHCC1 BAK1 BATF2 BBC3 BBS7 BBX BCAS1 BCDIN3D BCHE BCL3 BCL7A BCL9 BCR BDKRB2 BDNF BEND5 BEST3 BET1L BHLHE40 BHLHE41 BICD1 BKGD BLNK BLTP3A BMF BMP6 BMPER BMPR1B BMPR2 BOK BRAT1 BRD1 BRICD5 BRSK2 BSX BTBD10 BTBD9 BTG1 C10orf105 C10orf90 C14orf180 C16orf78 C19orf73 C1orf105 C22orf42 C2CD3 C2CD4C C6orf47 CA10 CACFD1 CACHD1 CACNA1A CACNA1B CACNA1D CACNA1H CACNA1I CACNA2D1 CACNA2D2 CACNA2D3 CACNA2D4 CACNB2 CACNG2 CACNG4 CADM1 CADM2 CALB1 CALB2 CALCR CALM1 CAMK1D CAMK2B CAMK2N2 CAMK4 CAMKMT CAMKV CAMSAP3 CAMTA2 CAPN13 CAPSL CARD18 CARMIL2 CARTPT CASD1 CASKIN2 CASP7 CASZ1 CATSPERZ CAV3 CAVIN1 CBLB CBLN4 CC2D2A CC2D2B CCDC136 CCDC144A CCDC149 CCDC157 CCDC159 CCDC171 CCDC177 CCDC180 CCDC33 CCDC60 CCDC85C CCDC88A CCK CCL11 CCND1 CCNF CCR4 CCSER1 CD101 CD109 CD164L2 CD247 CD300E CD300LF CD82 CDC45 CDC5L CDH10 CDH16 CDH17 CDH2 CDH23 CDH6 CDHR3 CDK12 CDK14 CDK2AP1 CDK5R2 CDK5RAP1 CDK8 CDKL4 CDKN2B CDR2 CDYL2 CEACAM18 CEACAM20 CEACAM21 CEACAM3 CEACAM4 CEACAM5 CELF4 CELF5 CELF6 CELSR3 CEMP1 CENPB CENPF CEP126 CEP15 CEP192 CEP290 CEP72 CEP85L CER1 CERK CERS3 CERS6 CES5A CFAP299 CFAP300 CFAP52 CFAP61 CFAP70 CFAP74 CFH CHCHD3 CHCHD4 CHD1L CHD7 CHDH CHGA CHIT1 CHKA CHPF CHRM1 CHRM3 CHRM4 CHRNA4 CHRNA6 CHRNA7 CHRNB2 CHST1 CHST13 CHST8 CHSY3 CIB2 CIMAP1A CIZ1 CKM CKMT1B CLCN1 CLDND1 CLEC10A CLEC16A CLEC19A CLEC4G CLIP3 CLIP4 CLK3 CLRN1 CLSTN2 CLTCL1 CLTRN CLU CLVS2 CMA1 CMAS CMTR1 CNDP2 CNGA3 CNGB3 CNNM3 CNOT9 CNPPD1 CNRIP1 CNTFR CNTN4 CNTNAP2 CNTNAP5 COBLL1 COL15A1 COL19A1 COL1A2 COL20A1 COL22A1 COL26A1 COL28A1 COL4A1 COL5A2 COL5A3 COL6A1 COL6A5 COL9A1 COLEC11 COLEC12 COP1 COPE COQ8A COXFA4L2 CPA5 CPA6 CPED1 CPLX2 CPLX3 CPNE3 CPVL CPZ CRABP2 CRADD CRB2 CREB3L3 CREG2 CRH CRISPLD2 CRYZL1 CSDC2 CSH1 CSPG5 CSRNP3 CST6 CTIF CTSH CTXN2 CUX2 CYB5R4 CYP11B1 CYP11B2 CYP1A1 CYP26A1 CYP26B1 CYP2B6 CYP4A11 CYP4A22 CYP4F12 CYP4F22 CYP4F3 CYP4F8 CYSTM1 CYYR1 CZIB DAB2IP DACH1 DACT2 DAO DAPK3 DARS1 DAXX DBH DBNL DCHS1 DCHS2 DCLK1 DCX DDC DDI1 DDX1 DDX18 DDX39B DDX60 DECR1 DEFA4 DENND1A DENND2A DGKI DHDDS DHX57 DIABLO DIP2B DIRAS1 DIS3L2 DISP3 DKK2 DLC1 DLGAP3 DMC1 DMP1 DNAAF3 DNAAF8 DNAH5 DNAH6 DNAH7 DNAJA1 DNAJA3 DNAJC12 DNAJC24 DNAJC6 DNER DNM1 DNM3 DNMT3L DNTTIP2 DOCK11 DOCK2 DOCK3 DOK4 DOK5 DOLPP1 DPEP1 DPH2 DPP6 DPYSL2 DPYSL4 DSCAML1 DTNA DUSP4 DUSP7 DUT DVL1 DVL3 DYNC1I1 DYNLL2 E2F8 EAF1 EBPL ECE2 ECSIT EDARADD EDIL3 EDN2 EEF1A1 EEF2KMT EEIG1 EEPD1 EFCAB13 EFCAB7 EFNB1 EGF EIF3H EIF4A2 EIF4EBP1 EIF5A ELAC1 ELAPOR2 ELAVL2 ELAVL3 ELFN1 ELK3 ELMO3 ELOVL2 EMILIN2 EMP1 ENPP1 ENTPD6 ENTREP2 EP300 EPB41L2 EPB41L4B EPB41L5 EPCIP EPHA10 EPHA3 EPHA8 EPX ERBB4 ERG ERH ERICH3 ERICH6B ERLIN1 ERN2 ESR1 ESYT2 ETNK1 ETS2 ETV6 EVC EVC2 EXOC3L1 EXOC3L4 EXOSC10 EXOSC3 EXOSC5 EYA2 EYA4 FA2H FABP6 FADS2 FAM114A1 FAM117B FAM124A FAM135B FAM177A1 FAM181A FAM184A FAM221B FAM222A FAM53B FAM78B FAM89A FAR2 FASTK FAT3 FAXC FBF1 FBN3 FBP2 FBXL16 FBXL17 FBXL7 FBXO11 FBXO17 FBXO32 FBXO33 FBXO36 FBXW11 FCGBP FERMT2 FGD4 FGF12 FGF14 FGFR3 FGGY FGL1 FHAD1 FHDC1 FHIP1A FHIP2A FHOD3 FIGN FJX1 FKBP10 FLII FLRT1 FLVCR2 FLYWCH2 FMO4 FMR1 FNDC1 FNDC10 FOCAD FOXB2 FOXE3 FOXJ3 FOXN1 FOXN4 FOXO1 FRMPD4 FSHB FSHR FSTL4 FTO FUCA1 FUNDC2 FUS FXYD7 FYN FZR1 GAB2 GAB3 GABARAPL2 GABRA1 GABRB1 GAD2 GAL3ST2 GALNT1 GALNT10 GALNT13 GALNT7 GALNT9 GALNTL6 GAREM1 GAREM2 GARIN2 GASK1A GATA6 GBF1 GC GCM2 GCNT2 GDA GDF10 GDF5 GDF6 GET4 GFAP GFI1B GFRA1 GFRA2 GHR GHSR GIPC1 GJA10 GJA5 GJD2 GLCCI1 GLCE GLI3 GLIS1 GLIS3 GLRA1 GLRA2 GLRA3 GLS2 GM2A GMEB1 GMPPA GMPS GNA11 GNA14 GNAI3 GNAO1 GNAQ GNAS GNB1L GNPAT GOLGA2 GOLGA6L2 GOLGA8M GOLGA8R GOLIM4 GOSR2 GOT1 GP1BA GPC6 GPHN GPNMB GPR15LG GPR26 GPR35 GPR37 GPR55 GPR6 GPRC5A GPRC5B GPRIN1 GPS2 GPSM1 GPSM2 GPX6 GRB10 GRB2 GREB1 GREB1L GRID2 GRIK3 GRIN1 GRIN2A GRIN2B GRIN2C GRIN3A GRIP1 GRIP2 GRM1 GRM7 GRM8 GRPEL1 GSDMC GSDME GSG1L GSTZ1 GTF2E1 GTPBP10 GUCY1A2 GYPE H1-0 H3-3B H4C11 H4C12 H4C14 H4C16 H4C4 HABP2 HADHA HADHB HAPLN2 HAUS7 HCN1 HCRTR1 HCRTR2 HDAC3 HDAC4 HDAC6 HDAC8 HDAC9 HDHD5 HDX HECTD4 HES1 HES2 HES3 HEXIM1 HFM1 HHATL HIPK2 HIVEP1 HIVEP3 HK1 HKDC1 HMBOX1 HMCN1 HMGN2 HMGN5 HMGXB4 HNF1B HNF4A HNRNPA3 HNRNPD HOMER1 HOMER2 HOMEZ HPCAL1 HPCAL4 HPS4 HRH2 HRH3 HRK HS3ST1 HS3ST2 HSBP1 HSF4 HSP90AA1 HSPA1A HTR1A HTR6 HTRA3 HTT ICA1 ICAM3 ICE1 IFIT1B IFITM10 IFNGR1 IFT43 IGFBPL1 IGHMBP2 IGLON5 IGSF11 IGSF21 IGSF22 IGSF8 IL10RB IL15 IL16 IL17F IL1RAPL1 IL20RA IL31RA IL36R IL5RA IL7 IL9 ILRUN IMMP2L IMPA2 INHBB INPP4B INPP5A INPP5B INPP5E INPP5F INSC INSM2 INSRR INSYN2B IPO13 IRF2 IRF9 IRX4 ISG20 ITGA9 ITGAE ITGAL ITGB3BP ITGBL1 ITIH1 ITPR1 IVD JADE1 JAG2 JAK1 JAKMIP1 JAKMIP3 JKAMP JPH3 JRK KANK4 KCNB1 KCNC1 KCND2 KCND3 KCNG4 KCNH1 KCNH3 KCNH4 KCNH5 KCNH6 KCNH7 KCNIP2 KCNJ16 KCNK12 KCNK2 KCNK3 KCNMA1 KCNN2 KCNV1 KCP KCTD1 KCTD14 KCTD17 KCTD20 KDM1A KDM4B KDR KHDRBS1 KHDRBS2 KIAA0513 KIAA0586 KIAA0930 KIAA1217 KIAA1328 KIAA1549L KIF18B KIF21A KIF26B KIF5A KIF6 KIFC3 KIRREL3 KITLG KIZ KLC1 KLF9 KLHL26 KLHL29 KLHL35 KLHL7 KMT2A KMT2C KNDC1 KPNB1 KRT10 KRT14 KRT17 KRT3 KRT33A KRT7 KRT71 KRT86 KRTAP4-1 KRTAP4-5 KRTAP4-7 KSR1 KY L1CAM L3HYPDH L3MBTL1 LAMA1 LAMA2 LAMB3 LAMC1 LAMP1 LAP3 LARGE2 LARS2 LATS1 LAYN LBX2 LCN1 LDAF1 LENG8 LETMD1 LGI4 LGR5 LHFPL5 LHX1 LHX3 LIMD2 LIN7B LINGO2 LIPC LIPE LIPG LMAN1L LMBRD1 LMF1 LMNA LMNTD1 LMO1 LMTK1 LMTK2 LMX1A LMX1B LNPK LOC100533997 LOC400499 LOX LPGAT1 LRCH1 LRCH2 LRFN5 LRGUK LRIG1 LRIG3 LRIT2 LRP1 LRP11 LRP12 LRP1B LRP6 LRP8 LRRC20 LRRC30 LRRC71 LRRC8D LRRFIP1 LRRK1 LRRN3 LRTM2 LTF LY6D LYPD5 MACROD2 MACROH2A1 MAD2L1BP MADD MAEA MAFK MAGEA8 MAGIX MAL2 MANEAL MAP1B MAP2K1 MAP3K14 MAP4K5 MAP7 MAP7D2 MAPK10 MAPK11 MAPK7 MAPK8IP1 MARCHF11 MARCHF9 MARK1 MARK2 MASTL MATCAP1 MAX MC2R MC3R MCEE MCF2L2 MCOLN2 MCTP1 MED13L MED26 MED27 MEF2B MEF2C MEFV MEGF8 MEIG1 MEIS2 MEIS3 MEP1A MERTK MESP2 METTL22 METTL25 MEX3B MEX3D MGA MGAM MGAT2 MGAT3 MIB2 MICAL3 MID1 MID2 MIIP MINDY1 MKLN1 MMD MMP17 MN1 MOB3B MOBP MOCS1 MORC3 MOSMO MPHOSPH10 MPP7 MPPED1 MPPED2 MRFAP1 MRNIP MROH7 MRPL57 MRPS10 MRPS6 MRTFA MS4A7 MSANTD1 MSH3 MSRB3 MTCL3 MTDH MTHFD1 MTHFD1L MTM1 MTMR7 MTNR1A MTOR MUC16 MUC17 MUC6 MVB12A MX2 MXRA5 MYH11 MYH14 MYH8 MYL10 MYL12B MYO16 MYO18A MYO1A MYO1E MYO5A MYO7A MYO7B MYOC MYT1 NAA38 NAA40 NAALADL2 NALF2 NANOGNB NAPRT NAT16 NAT9 NAV1 NCALD NCAM1 NCDN NCF4 NCOA1 NCOA2 NCR2 NCSTN NDST3 NDUFA5 NDUFAF1 NDUFAF8 NEB NEBL NECAB1 NELFA NELFB NELL2 NENF NES NETO1 NEUROD1 NEUROD2 NEUROD4 NF1 NFATC2 NFIA NGDN NHLH1 NHS NIBAN1 NIBAN3 NIF3L1 NIM1K NINJ2 NKAIN3 NKX1-1 NKX1-2 NKX2-5 NLGN4X NLRP14 NLRP5 NLRP6 NMBR NMNAT2 NMS NMU NMUR1 NOMO1 NOP58 NOS1AP NOS2 NOTCH1 NOTUM NOX3 NOX5 NPAS1 NPAS2 NPAS4 NPC1 NPDC1 NPHS1 NPM2 NPNT NPPC NPR3 NPS NPTX1 NPTXR NR1H4 NR2E1 NR2F1 NR3C2 NR4A1 NRBP1 NRCAM NRG2 NRG3 NRP1 NRP2 NRXN3 NT5DC1 NT5DC3 NTN1 NTPCR NTRK1 NTRK3 NTSR2 NUTM2D NWD1 NWD2 NXF1 NXN NXPH2 OAS1 OAS3 OCIAD2 OGA OGDHL OLFM1 OLFM2 OMG ONECUT1 ONECUT2 OOEP OPLAH OPN1SW OPTC OR10A4 OR1E1 OR1E2 OR1I1 OR2Z1 OR4D2 OR4F6 ORC4 ORM2 OSBPL3 OSBPL9 OSER1 OSMR OSTM1 OTOA OTOF OTUB1 OXT P2RY6 P3H2 PAAF1 PABPC1L2A PAK5 PALM PAM PANK4 PANX3 PAPPA PAPPA2 PAQR4 PAQR5 PARD3 PARD3B PARD6A PARP10 PATL2 PAX2 PAX3 PAX7 PC PCCA PCDH1 PCDH17 PCDH19 PCDH8 PCDHA11 PCDHA12 PCDHA2 PCDHA6 PCDHA7 PCDHA9 PCDHGA1 PCDHGA10 PCDHGA11 PCDHGA12 PCDHGA2 PCDHGA3 PCDHGA5 PCDHGA6 PCDHGB1 PCDHGB2 PCDHGB3 PCDHGB6 PCDHGB7 PCLO PCMT1 PCNX1 PCSK1 PCSK1N PDCD2L PDE4C PDE8B PDHB PDLIM3 PDLIM5 PDX1 PDYN PDZD4 PDZK1 PEAK3 PEAR1 PEMT PENK PEX5L PFKFB2 PGAM2 PGBD5 PGCKA1 PGK1 PGM1 PHACTR1 PHACTR3 PHC1 PHF12 PHF14 PHF21B PHGDH PHKA2 PHLPP1 PHTF2 PHYHIPL PI15 PIGH PIK3C2G PIK3R2 PIK3R5 PIP4K2A PIPOX PIRT PIWIL4 PKD1L3 PKN3 PKNOX1 PKP2 PLA2G4C PLA2G6 PLA2G7 PLA2R1 PLAAT3 PLBD2 PLCB4 PLCG2 PLCH2 PLD2 PLEKHG2 PLEKHG3 PLEKHH2 PLEKHH3 PLEKHM2 PLG PLGRKT PLPPR2 PLXNA1 PLXNA4 PLXNB3 PLXNC1 PNCK PNPLA1 PNPLA6 PODN POLI POLN POLR2B POLR2J3 POLR3A POM121 POM121C POU2F1 POU2F2 POU3F1 POU4F2 POU6F2 PPARA PPARD PPARGC1A PPCDC PPFIA2 PPFIA3 PPFIA4 PPIL3 PPM1E PPP1R12B PPP1R16B PPP1R1A PPP1R21 PPP2R2B PPP2R3A PPP2R5A PRAP1 PRDM1 PRDM11 PRDM13 PRDX5 PRELID2 PREP PREX2 PRKAG2 PRKAR1B PRKCD PRKCQ PRKD3 PRKN PRLH PRLHR PRM1 PRMT2 PRMT3 PRMT8 PROM1 PROM2 PRR18 PRR5 PRRC2B PRSS22 PRSS27 PRSS36 PRSS38 PRSS50 PRUNE2 PRXL2B PSD PSD2 PSEN2 PSMB7 PSMF1 PSORS1C1 PTCH1 PTDSS1 PTEN PTH2R PTHLH PTPN13 PTPN5 PTPRC PTPRH PTPRM PTPRN PTPRO PTPRR PTPRS PTPRT PURA PUS3 PVR PYROXD2 QKI QRICH2 QSOX2 QTRT1 R3HDM1 R3HDM4 RAB11FIP3 RAB22A RAB28 RAB2A RAB33B RAB3IL1 RAB6A RABGAP1L RABGEF1 RABGGTB RAC2 RAD21 RANBP3 RAP1GAP2 RAPGEF5 RARRES2 RARS1 RASEF RASGEF1C RASL10B RASL11A RASSF10 RASSF2 RASSF3 RASSF5 RAVER1 RBFA RBFOX3 RBKS RBM19 RBM24 RBM45 RBM46 RBMS3 RCAN2 RCN3 RDH13 RECQL4 REEP1 REEP3 RELL2 RELN RELT RERG RESP18 REST RET RGL4 RGN RGS10 RGS17 RGS22 RGS3 RGS7 RGS9 RHBDL3 RHBG RHNO1 RIC3 RILP RIMBP2 RIMS1 RIPK2 RMDN2 RNF121 RNF123 RNF13 RNF212 RNF216 RNF222 RNF43 RNF8 RNGTT ROBO2 ROR1 RORA RORC RPL10 RPL36AL RPLP1 RPS10 RPS10-NUDT3 RPS17 RPS6KA1 RPS6KA2 RPS6KA6 RPTOR RRM2 RSPH10B RSPH10B2 RSPH9 RSU1 RTEL1 RTL4 RTL8A RTN2 RTN4R RUFY1 RUNDC3A RUNX1T1 RWDD1 RXFP3 RXRB S100A10 S100A7A S100PBP S100Z SAG SAMD4A SAMTOR SART1 SASH3 SAXO5 SBK1 SBSN SCAF1 SCAF8 SCAMP5 SCAP SCARA3 SCARA5 SCARB2 SCD5 SCEL SCG2 SCG3 SCGB1D4 SCGN SCML2 SCML4 SCN10A SCN1A SCN2A SCN3B SCP2 SCRT2 SDC2 SDR16C5 SDSL SEC11C SEC14L3 SEC61A2 SECISBP2 SEL1L3 SELENOI SELP SEMA3C SEMA3E SEMA5B SEMA6C SEMA6D SEPHS1 SERINC4 SERPINA10 SERPINA3 SERPINA9 SERPINB8 SERPINC1 SERPINE3 SERPINI1 SESN1 SETD2 SEZ6L SEZ6L2 SFTPB SGK1 SGK2 SGMS1 SH3BP4 SH3GL2 SH3RF3 SH3TC1 SHANK2 SHC3 SHFL SHISAL2B SHPK SHROOM2 SHTN1 SIDT2 SIGLEC1 SIGLEC10 SIGLEC5 SIK2 SIRAL2 SIRT3 SIRT7 SKA3 SKAP1 SKOR1 SLC12A2 SLC17A6 SLC18A2 SLC19A3 SLC1A1 SLC22A3 SLC22A8 SLC23A3 SLC24A2 SLC25A13 SLC25A19 SLC25A48 SLC26A4 SLC26A7 SLC26A8 SLC27A4 SLC27A5 SLC2A3 SLC30A8 SLC35B1 SLC35D2 SLC35F1 SLC35F4 SLC35G2 SLC36A4 SLC37A2 SLC38A12 SLC39A9 SLC41A3 SLC43A1 SLC45A4 SLC4A1 SLC5A11 SLC5A3 SLC5A9 SLC60A1 SLC6A2 SLC6A3 SLC6A7 SLC7A14 SLC8A1 SLC8A2 SLC8A3 SLC9A1 SLC9A4 SLC9A7 SLCO1B1 SLCO1B3 SLCO2B1 SLFN11 SLMAP SLX4IP SMARCA4 SMARCB1 SMCR8 SMIM11 SMIM23 SMO SMOC1 SMOC2 SMPD3 SMPDL3B SMYD3 SND1 SNPH SNTG1 SNX19 SNX25 SNX27 SNX30 SOCS6 SOD2 SOHLH2 SORBS1 SORBS2 SORBS3 SORCS1 SORCS2 SORL1 SOWAHD SOX2 SP140 SP140L SP4 SPATA16 SPATA2 SPATA20 SPATC1 SPCS3 SPDL1 SPDYE2 SPG21 SPHKAP SPIB SPINT3 SPIRE2 SPNS3 SPOCK1 SPON1 SPPL2B SPRED2 SPTB SPTBN4 SPTLC3 SQSTM1 SRA1 SRC SRGAP3 SS18 SST SSTR1 SSTR5 SSX3 ST3GAL1 ST3GAL4 ST6GALNAC5 ST8SIA3 ST8SIA5 STAU1 STBD1 STIM1 STIMATE STK17A STK32B STK32C STK33 STK4 STMN2 STPG4 STRC STUM STX4 STXBP5L STYX SULF2 SUSD4 SVIL SWI5 SYN1 SYN2 SYNDIG1 SYNJ1 SYNPO SYP SYPL2 SYT13 SYT14 SYT2 SYT5 SYT6 SYTL2 SZRD1 TAAR5 TACC2 TAF1D TAF4 TAF4B TAFA1 TAFA2 TAFA3 TANGO6 TANK TAOK3 TAP1 TAS1R3 TBC1D5 TBCEL TBKBP1 TBL1X TBL1Y TBX18 TBX19 TBX21 TBX3 TBXT TCEAL1 TCERG1 TCF20 TCF7L2 TCHP TCIRG1 TCOF1 TEAD3 TEDC2 TEF TEKTL1 TENM1 TENT2 TENT4A TENT4B TESK2 TEX22 TEX30 TFAP2D TFRC TGFB1 THEM6 THPO THSD7B THYN1 TIGD3 TIMM44 TIMP2 TJAP1 TKT TLCD4 TLK1 TLL1 TLR7 TLR8 TMCC2 TMED2 TMEM117 TMEM121B TMEM130 TMEM132B TMEM132C TMEM132E TMEM145 TMEM150C TMEM151B TMEM154 TMEM160 TMEM164 TMEM169 TMEM171 TMEM179 TMEM181 TMEM184B TMEM187 TMEM196 TMEM198 TMEM201 TMEM37 TMEM43 TMEM51 TMEM61 TMEM74 TMEM74B TMEM97 TMIE TMIGD1 TMOD2 TMPRSS11F TMPRSS2 TMTC1 TMTC2 TNF TNFAIP2 TNFRSF14 TNFRSF6B TNFSF13B TNFSF18 TNIP2 TNK2 TNKS TNR TNRC6A TNS1 TNS2 TNS3 TNXB TOM1L2 TOR2A TOX2 TP63 TPCN2 TPD52L2 TPD52L3 TPH2 TPP2 TRA2B TRAPPC12 TRAPPC14 TRDN TREM2 TRIM16 TRIM29 TRIM4 TRIM44 TRIM47 TRIM62 TRIM67 TRIM8 TRIM9 TRIML1 TRIQK TRMT112 TRMT5 TRMT61A TRMU TRPC7 TRPM1 TRPM2 TRPV2 TSPAN4 TSPOAP1 TTBK1 TTBK2 TTC13 TTC9B TTL TTLL10 TTLL11 TTLL5 TTN TUBB6 TUBGCP4 TUSC2 TUT1 TUT7 TXNL4B U2AF2 UBA1 UBAC2 UBAP1 UBASH3A UBE2D1 UBE2D4 UBE2E2 UBE2N UCMA UCN UCN3 UNC13A UNC13D UNC5C UNC5D UNKL UQCRC1 URM1 USE1 USP36 USP45 USP51 UTY VAC14 VASH2 VAT1L VAV3 VAX2 VCY VEGFC VEZF1 VGLL2 VGLL3 VHL VIL1 VIP VMA21 VOPP1 VPS13A VPS13B VPS50 VPS8 VSIG10 VSIG10L VSIG8 VSIR VSX2 VTI1A VWA2 VWA3A VWA5B1 VWA5B2 WASF2 WBP4 WDFY2 WDFY3 WDR17 WDR25 WDR27 WDR35 WDR45 WDR62 WDR64 WDR70 WEE2 WNK2 WNT2B WNT7A WWC1 XRCC4 XYLB YIF1A YLPM1 ZBTB16 ZBTB25 ZBTB38 ZBTB7B ZBTB7C ZC3H12D ZC3H3 ZC3H4 ZCCHC14 ZDHHC11B ZDHHC13 ZDHHC14 ZDHHC22 ZDHHC6 ZFP30 ZFPM1 ZFPM2 ZFYVE1 ZFYVE28 ZG16 ZNF10 ZNF236 ZNF282 ZNF326 ZNF333 ZNF337 ZNF343 ZNF367 ZNF385A ZNF407 ZNF438 ZNF467 ZNF541 ZNF578 ZNF579 ZNF618 ZNF628 ZNF630 ZNF653 ZNF655 ZNF664 ZNF671 ZNF688 ZNF775 ZNF777 ZNF79 ZNF8 ZNF862 ZNF92 ZNF93 ZNFX1 ZNHIT1 ZNHIT3 ZP3 ZPLD1 ZSCAN29 ZSCAN4 ZSWIM1 ZSWIM5 ZSWIM8 ZZEF1
Column: Suppl_Table2_13279.xls-SuppleTable2-Unnamed_7
Caption: for ESC and Table 2 for ESC-derived neurons. The complete lists are shown in **Supplementary Table 2**

Genes (306): ACTG1 ADGRB3 ADGRL1 ADM5 AFTPH AMACR ANKMY2 ANKRD10 AP1G1 ARID2 ARPP21 ARRDC3 ASH2L ASPHD1 ATF4 ATP1B3 ATP5F1E AZIN1 BEX4 BICRA BLTP3B BMS1 BTD BTG1 BUD23 BZW2 CACUL1 CALM3 CAPN9 CAPZA1 CARHSP1 CBX3 CCDC88A CCNI CD63 CDC42SE1 CDH18 CDKN2AIP CELSR3 CEP112 CIAO3 CIAPIN1 CKB CLCN3 CLK1 CNPY4 COG4 COQ9 CORO1C COX7B CPSF2 CPT1C CRKL CSNK1A1 CSNK1G3 DCP1A DDX17 DDX39B DDX50 DDX6 DGCR8 DLX1 DLX2 DLX6 DNAJC14 DNAJC30 DNAJC7 DRC8 DUSP1 DUSP3 DYNC1LI1 DYNLRB1 EBF1 EDEM1 EED EEF1G EIF3A EIF4A2 EIF5 ELOB EMC6 ENAH ENOPH1 EP300 EPC1 EXOC8 EZH2 FAM117B FAM53C FBXO21 FGD6 FGF11 FOS FOXG1 FSCN1 FUS G6PC2 GABPB1 GAD2 GADD45G GGN GLCE GLDC GLUL GNB1 GPR26 H2AC20 H2AC21 H2BC21 H3-3B HCFC1 HERPUD1 HINT2 HNRNPA2B1 HNRNPDL HNRNPH3 HNRNPK ID4 IER5L INTS6 IRS2 IST1 JUND KARS1 KAT6A KAT6B KCNMA1 KIF21A KLHL24 KMT5B LATS1 LBH LCT LMNB1 LOC728392 LRP6 LUC7L MAGED2 MAML1 MAPK6 MAT2A MCEE MCL1 MED22 MEX3B MFSD11 MIB1 MINDY2 MLLT11 MNT MPHOSPH10 MRPL57 MTF2 MUC4 NCKAP5 NDUFA7 NDUFB1 NELFA NEU1 NFU1 NKIRAS1 NKX1-1 NNAT NOCT NPAS4 NREP NSL1 NUCLEOLIN OGA PAFAH1B1 PBLD PCF11 PCIF1 PDIK1L PGK1 PGRMC1 PKM PMF1 PMF1-BGLAP PNRC2 POLR2A POU3F2 POU3F3 PPP2R3B PPP2R5C PPP4R3A PRELID3B PSMB6 PUM1 QRICH1 QSOX1 RAB28 RAB33A RANBP10 RBM5 RBPJ RGS2 RMI1 RNF11 RNF4 RPL10 RPL13 RPL15 RPL24 RPL5 RPL7A RPS15 RPS17 RPS2 RPS28 RPS29 RPS5 SAFB SAFB2 SARAF SCYL3 SEZ6L2 SF3B3 SGSM2 SHF SKA3 SLC17A2 SLC25A29 SLC35G6 SLC38A2 SLC44A4 SLC4A1AP SLC4A7 SLC6A11 SLC7A14 SNRNP27 SOCS2 SOCS3 SOX11 SPATA16 SPRTN SRSF2 ST6GAL2 ST7L ST8SIA3 STMN3 SUMO2 SUPT7L SYNRG TAF15 TAF5 TAF6 TAGLN3 TATDN3 TAX1BP3 TBCC TERF2IP TIA1 TINF2 TIRAP TLR10 TMED2 TMEM187 TMSB4X TNRC18 TOB1 TOP1 TRA2A TRIB1 TRIO TRPC1 TSC1 TSC22D2 TSNAXIP1 TTC21B TUBA1A TUBB2B UBC UBE2S UCHL1 UNC5A USP9X UTRN VASH1 VBP1 VEZT VGF WAC WDR47 WSB1 WWC1 YWHAE YWHAG YWHAZ ZBED5 ZBTB21 ZC3H6 ZFAND5 ZFY ZIC1 ZNF112 ZNF253 ZNF503 ZNF506 ZNF625 ZNF627 ZNF669 ZNF675 ZNF708 ZNF91 ZSWIM5
Column: Suppl_Table3_13279.xls-SuppleTable2-Unnamed_7
Caption: ESC-derived neurons. The complete lists are shown in Supplementary Table 2 for ESC and **Supplementary Table 3**

Paper: PMC3855043
